Paper: PMC10221688
Gene lists read by software from the paper's tables and supplementary files (Rummagene). Names were converted to human gene symbols, whatever the organism studied; row order is not kept.

Column: microorganisms-11-01311.nxml--Cow_ID
Caption: in all samples was measured using a fragment analyzer at Eurofins (Eurofins Genomics GmbH; **Table 4**)  DNA content in experimental samplesC1TCSC2C3C4C5C6C7C8Mock sampleDNA stool stabilizerMock communityNaCl
Genes (7): TCOF1, C3, C6, C2, C5, C4A, C7
